Paper: PMC7179178
Gene lists read by software from the paper's tables and supplementary files (Rummagene). Names were converted to human gene symbols, whatever the organism studied; row order is not kept.

Column: molecules-25-01105.nxml--Common_Name
Caption: peimine were overlaid on 458 cough-related targets, identified 23 intersected proteins (Figure 3A and **Table 3**)  Potential 23 targets of peimine related to coughGBASIGMAR1AKT1BCHEDRD2ADRB2CHRM1CHRM3ADRA1APRKCBMDM2HTR2ASLC6A2CHRM2KCNH2PRKCDMAPK1CCR2ADRB1PARP1SLC5A7RENATP12A
Genes (23): SIGMAR1, SLC5A7, CHRM1, ADRA1A, MDM2, CCR2, SLC6A2, HTR2A, MAPK1, CHRM2, CHRM3, ATP12A, KCNH2, DRD2, AKT1, ADRB1, PARP1, BCHE, ADRB2, GBA1, REN, PRKCD, PRKCB
